Paper: PMC11423874
Source: Rummagene, which extracts columns of genes from supplementary tables. Genes are given as human symbols even where the study used another organism, and not in the table's order.

Column: sciadv.adj1252_sm.pdf-6-Antibody
Genes (11): CCR4 CCR7 CD163 CD40 CX3CR1 CXCR1 CXCR3 FCGR1A MRC1 PTPRC TNFSF10
